Paper: PMC3702213
Gene lists read by software from the paper's tables and supplementary files (Rummagene). Names were converted to human gene symbols, whatever the organism studied; row order is not kept.

Column: oncotarget-04-128-s001.xlsx-Supplementary_Table_1-Gene
Caption: summary of genes differentially expressed in SF cultures from FM patients is presented in **Supplementary Table 1**
Genes (2422): YJU2, NDUFA11, SLC17A9, COL12A1, RAD17, DYRK1B, NFATC3, FGFR1, NBPF3, ANKRD40, SDC3, CCDC14, SP1, NSMF, ETFB, FNBP4, TMEM79, ZNF483, BNC1, TRIM9, ZNF333, ESCO1, RFX1, TXNRD2, RSRC2, ACOT1, TXNL4A, GMDS, CENPT, RBM6, ERLIN2, LARP6, CLMP, TMEM217, RHOB, OR2T33, RNF166, ZC3H12A, ZFP36L1, KAZN, SIRT4, CPED1, SHISA4, FAM174B, SUPT3H, USB1, ZC3H3, ZNF518A, SCARF2, PRXL2A, IER2, VCAN, ANKRD9, CRHR1, SH3PXD2B, DHRS1, SLC25A51, DRC4, HGS, F3, C15orf40, KRT10, SKIC8, TENT5C, RTRAF, SLC25A12, MTHFS, ALCAM, DAPP1, TCEAL7, IVD, SPOCK1, DRAM1, PECR, KAT7, ZCCHC3, UCHL3, COX20, EIF2AK3, ADAT3, CFH, CCBE1, IRF2BPL, RSBN1, SEMA5A, NDRG4, KCNJ15, ADCY4, RFNG, SLC27A3, U2AF1, ARHGEF1, LPCAT1, ARMH3, SELENOH, KCNK4, MRPS18A, ABCD1, TMPRSS15, ZC3H6, SIPA1L2, GNAI3, CYTH1, SLC36A1, MSL2, TRRAP, BLVRB, WNT3, PRICKLE1, ZNF791, ZNG1F, XAB2, STAT5B, MCMDC2, TLE4, VPS53, MDC1, TNFRSF10C, TSSC4, ZNF513, INAFM1, BCAS4, MRGBP, ARPC3, CDK4, DCUN1D3, HS2ST1, WDR26, KLHL26, TPK1, PLOD1, MADD, RGR, STK26, RNF34, GANAB, EXOSC9, MYO5A, CPLANE1, MATR3, ALPK2, LRRK1, HNRNPA2B1, PABPC5, CD63, NCOA5, P4HTM, EHD3, NAPRT, RWDD2B, SPACA9, CPSF2, ZNF763, PSMD14, SNRPD2, PRKCI, FXN, QTMAN, TMEM168, UNC5C, MIMS2, FAR2, CDC14A, EGR1, RXRB, PRKAB1, PLEKHM1, PPP1R13B, RILPL1, MRPS6, ELN, ISYNA1, INSYN1, ZFP82, UBE2D4, ATN1, EMP1, MCRIP2, SIVA1, NKAIN3, CRY2, TRUB1, AAMP, GCA, DSTN, BMP2, HOXB6, PABPC4, MAGI1, STK38, GPKOW, SLC27A1, PLP1, ZNF227, CLK1, OVCA2, RASSF5, LYZ, DHRS4L2, TMEM184C, NAF1, MVB12A, NELFE, MIF, CDC123, ARPC5L, GPC6, TEX2, MRPS9, HDHD2, PIGX, TRIM25, HDAC1, FTSJ3, PRDM4, GRPEL1, NUDT11, LHFPL6, PINX1, HACE1, CBX7, CACNA1C, TMEM234, GMFB, APOL2, KLHL29, UBQLN4, HOXC6, TJP2, CABLES2, SLC18A1, ZBTB49, FAM193B, SLC7A6, TIAM2, ZNF439, SPATA20, SUGP2, CCL26, COA4, ZNF182, PRXL2C, CDC42SE1, SLC20A1, FKBP14, DPP4, ZNF69, DGCR6, VAMP5, RPL35, POLR2J, RNMT, MGRN1, PDLIM2, TMEM170A, MAP3K2, MSH3, NAA10, TTLL3, TM4SF1, TMEM205, CNPY4, MYPOP, CIAO2B, IDUA, RBMS3, MPZL1, MAN2B2, DYNC2H1, CYBA, HSPE1, IFI35, EZH2, HLA-F, ITPKC, ZNF480, TNFSF13B, TAF9B, TMEM53, DLGAP4, SUV39H2, HADHA, COQ8B, SH2B1, DNAJC19, TEPSIN, AMACR, SLC6A7, DYDC2, ITGA4, PNKD, ADPRH, HSPH1, LUM, CSK, TP53, CDC42EP3, CCDC85A, TBX22, KLHL35, TMEM11, SAMD14, GRB14, MGP, ESR1, PKD2, SLC45A1, RUNX3, CAMKK2, SBNO2, DOCK10, CHRNB1, APBB3, ST7, PDCD6IP, PLCG1, MRPL1, RESF1, PEX10, PEX2, CCNL1, SNX13, ETV3, FANCB, PRPF38B, RTL3, AVPI1, PRPS1L1, SIGLEC6, NAAA, NT5C2, CEP95, ZNF239, CPM, FOXO4, LIN9, REP15, ATXN7L3, TDRD7, TMEM9, MEGF9, NUTF2, AK1, AKNA, NRIP1, ZNF512B, HMGB1, PSMA4, SETD4, CCDC89, GGH, MIOS, TAF1C, MAP2K2, MAP6D1, DNAJC25-GNG10, MET, PSMD3, ZNF275, GALK1, CFDP1, EIF3H, HGSNAT, TCF7L1, CDC26, BSG, DNAH1, EPSTI1, IL10, PPIP5K1, ALKBH4, TST, TCIRG1, SLC25A13, SMAD4, TELO2, B3GLCT, ATXN10, ORMDL1, PPP1R2, ERCC2, UCK2, NDUFA13, RANBP6, KCTD2, SFXN3, NINJ2, KBTBD3, ARHGAP12, CD163, MPG, FEM1A, PYGL, ASL, MAPKAPK2, LRP1, NUBP2, SEMA4C, SLC19A2, PIGM, POLR3K, CRLF1, ZBTB7B, GCN1, AMFR, MAST2, TACO1, ZNF503, SNX24, TTC39C, DEMA1, TMEM260, LTV1, SLC7A9, ZBTB39, CTDSP1, RBBP7, ZFC3H1, SLC22A23, KANK2, MGME1, SCHIP1, NUP155, PAXBP1, GADD45GIP1, ZNF235, MBTD1, LPCAT3, B3GNT9, PTGES, XPA, ARL6IP1, RMDN3, IFT80, ADNP, NUDT2, PMS2, TMEM101, DMWD, TRAPPC14, ZNF142, FBXO31, SLCO2A1, STK40, RPL7A, UBAP2L, UEVLD, MPC2, MSI2, GYPE, MARCKS, BPHL, SLC33A1, KLHL28, BOP1, AP1G2, NPIPB3, MRPL12, EPHX2, APOD, ARHGAP24, PRKAR2A, FBXW2, MRPL37, USP12, ZNF493, PTPN11, CBR1, ZNF430, RTF1, NABP2, TACC2, DUSP6, CREB1, PDE8A, ICOSLG, RAB35, ZBED5, HTR2A, PLEKHM2, LYPD1, CEP350, RMP64, DTD1, TBC1D2, PARS2, CERS5, GRPEL2, PEX26, COPZ2, FAABTP, COA7, VARS2, ADGRF3, TRANK1, SNRPN, CRAT, ABLIM3, F10, CCDC102A, RPL7, LAMA4, NDUFV3, SPIN2B, SRRM3, DDX39A, MRPL9, SLC25A37, DCAF13, C1QTNF5, ANKRD37, TMED3, ZNF264, FAM193A, USP35, PSMA5, HYPK, MAN1A1, VCF2, LAYN, ZNF606, LRP3, MNT, CS, GLYATL2, SCP2, SLX4IP, RUNX2, AKAP17A, TGOLN2, CDC42BPB, TAFA2, GPNMB, STYXL1, FIBIN, ADSL, MED12, CATSPERE, PELI3, ACP4, IREB2, KCTD6, DMXL2, SPTAN1, ZFYVE1, PANX2, ZNF485, HTRA4, MST1, SPO11, POLA1, GCSH, PPTC7, TBC1D3B, BDKRB1, PTPRG, CNOT6, BTAF1, LAMB1, PIN4, TXN2, LAMTOR2, EIF1B, CHD8, WSB2, TXNDC16, CARS1, PRAMEF5, ZSCAN18, ZMYND19, FYRD1, UBE3B, IPO13, TMEM177, HIP1, BOK, TBC1D10A, SDF2L1, PCDH10, S100A3, MED17, MLH1, ACAD11, TNPO3, PAFAH1B1, CC2D1A, IQCC, VASN, MPIG6B, GLRB, SLC22A4, PCGF2, CAPRIN2, ITGAV, XRCC5, FEZ2, FRMD4A, H2BC11, OAS3, GPM6A, LPGAT1, GOLGA2, HSPA9, ADAM12, MED9, NMNAT1, ZNF691, PROSER3, PDE4A, ANKHD1-EIF4EBP3, ADAM32, ZNF428, PPAN, TAF6L, PTGES2, PHLDA2, GSTT2, CREB3, MRTO4, SCG2, NOCT, ZNF331, ATP5MC3, RPP38, GSR, ZNF713, PCDHA1, SOX13, TIMMDC1, NAGLU, GET3, SECTM1, ARGLU1, HOXA10, TRIM29, CHCHD6, ESYT1, PHF5A, KRABD4, IKBKE, S100PBP, KCTD21, FGF13, IFT43, C11orf68, CST3, PHGDH, RASSF4, RASSF6, OSBPL7, CITED2, AP3S2, RPS6KB2, METTL21A, FAM162A, MMP15, CCDC71, KTN1, CCDC107, HARBI1, RAPGEF6, SDC4, METTL4, PDGFRA, PXDN, PRDX2, CUL7, RNF146, DORIP1, PRRG4, CRNKL1, SRPRB, CTSD, CBL, PSMD12, SON, DLST, AGAP6, FAM131C, DHX35, ANKRD11, MDM2, SAC3D1, PLEKHN1, LSP1, THEM6, NT5C3B, ZBTB6, FOXQ1, SPRYD4, ACP6, KCNH6, SNX6, PHF21B, CSNK1G2, PRDX4, TBC1D3G, FAM20B, POLR2J3, FUCA1, ROBO1, ACVR1B, ALG9, IRF2BP1, ANO8, NT5C, CLASP2, UQCC4, HPS4, NBPF20, LRP8, ARL15, DEXI, MKNK1, HNRNPR, SSH3, ZNF653, RMI2, MICALL2, B4GALT2, DPP8, YIF1A, SPSB3, DIDO1, NDST1, USP9Y, NEURL4, DEPTOR, PDPR, NDUFB8, PNMA3, SCML1, SEMA4G, ZFP37, CCND3, FOXL2, HMBOX1, MBNL3, SF3B5, EIF4EBP3, PARG, PDSS2, NDUFA9, RNF111, PRKX, GBGT1, INSYN2A, KHDC1, ABI1, DNLZ, RIPOR1, PELP1, PCOLCE2, PSMC3, DUSP16, AKIP1, NICN1, NR2F6, RANBP9, PIEZO2, ATP1A1, MSANTD3, ADGRG1, MAD1L1, MMAA, FNDC1, MTHFR, SCNM1, NME6, PLEC, RNF213, L2HGDH, LSG1, TTC17, UST, AP4M1, RABGEF1, PLAT, IKBKG, HLX, RFX3, ZBTB2, C1orf50, TMEM63A, XRCC3, PDPK1, GRWD1, TMEM43, VAMP2, SHC1, ZIK1, REXO1, LMAN1, LYSMD2, THAP4, MEX3B, AGRN, CACTIN, KLHL17, ITGBL1, RAVER2, CSDE1, WDR27, TNFAIP2, GOLGA8B, GINM1, SMIM8, UBOX5, DDX55, TSC22D4, GYS1, QPCTL, CTSZ, PCDHGC3, TADA3, FOXD4, GSTP1, PRPF8, CIB1, IL27RA, CYCS, LRRC15, ANKRD10, ADAMTS1, CHPT1, ATM, NDUFA7, PLCL1, UTY, TRIM38, COMT, SLC25A43, ZNF526, MTHFSD, CLK3, IFIT5, PLSCR4, FLYWCH2, CCDC136, STN1, GGA1, MYG1, TRAM1L1, VTI1B, CLRN1, FAM117B, PHF12, GLE1, PABPC3, GLIPR2, TLCD1, THBS3, GFRA2, EXOC4, SKIL, ATP8B2, UBTD1, PES1, SDHAF4, YIPF2, CRTC2, NOP58, ATP6V1G2, FAM89A, SEL1L3, SET, NEK3, TMEM175, TNFSF14, PDCD7, DEPDC7, ART1, PDE7A, ZNF394, ARHGEF7, ADISSP, PTN, LAS1L, AOX1, LZTR1, ENGASE, M6PR, C17orf67, CNFN, CCN1, TESK1, TIMM9, NSUN6, SIGMAR1, PCDHGB4, DNAAF10, HEXD, HEMK1, CARHSP1, NME3, PDE7B, RUVBL1, PACSIN3, OXLD1, ADRM1, CDC7, TRMT44, HOXB4, XPNPEP3, IMMT, HLA-E, PTDSS2, KLHL9, PEDS1-UBE2V1, RSBN1L, LTO1, PAXX, PSMF1, CFAP418, ZFHX3, ZBTB40, PCGF1, LRRC49, EAF1, OTUB2, RHOBTB2, TM7SF3, EPHA8, LCNL1, SEPSECS, AFF1, BICD2, DAPK3, PXMP2, C1orf122, CUX1, GJC2, PKD1L2, EFNA4, KANSL2, NLGN4Y, UNKL, GJC1, TAPBPL, TBC1D3C, ZNF266, MRPS11, IGIP, MEPCE, EPHA4, FOSL2, CLPP, TBC1D17, LINS1, SH3BP4, TCF20, SH3BP5L, RECQL5, SETD1A, GALNS, CABIN1, TAF6, DENND10, SH3BGR, DNAJC28, TRIM7, KREMEN1, MORN4, C9orf85, ENOSF1, TSPAN14, DNAJC8, PCNT, LMOD3, PDCD2L, FBXO25, POLE, VARS1, ARL2, KLK3, BIN3, EGR3, SNRPD3, RAE1, SKIC3, C1orf162, RBM5, SLC35C1, WDR83OS, AIP, FGGY, NID2, FRRS1, TIGD2, SETDB2, BRMS1, UQCR10, RASL11A, AFF4, NDUFB11, MYDGF, CMAS, ZNF112, RASSF1, MED1, HNRNPLL, IDH3G, MIER2, G6PC3, ZNF772, PXN, FGFR1OP2, PSORS1C1, STX1A, MTR, RAC3, IL17RD, MANSC1, TRAF3, ZNF839, BCL2L1, UQCC1, FAM177A1, RAD1, EIF3D, SAMD11, THUMPD1, STRN4, DTWD2, SLC15A3, SLC1A1, CCDC171, APOO, IL25, TICAM2, CUL9, ELP6, ZFY, RARS2, UFD1, SLC25A22, PPP1R15A, PHTF2, FLRT2, TMEM115, AURKAIP1, DNAJC17, POP7, RAB6B, ELMOD3, PDGFC, PEX39, FBXW8, SRPK2, CYLD, SH3BP5, SLC16A6, HSPB7, SLC39A4, PEX14, MEGF10, CCDC80, MYO3B, TFIP11, DUS1L, SMN1, PPP2R1B, CHLSN, EFHC1, MFSD11, ARID3A, ATP5MJ, NSUN2, RSRP1, TRIM60, RNASET2, ZNF484, CCDC25, PBX1, PDIK1L, PLA2G15, SGMS2, POTEH, SLC2A9, DDX59, ZNF75D, NIPA1, GPC1, GTF2E1, H2BC5, CPSF6, RSL24D1, ACAD10, MISO1, KRCC1, C21orf58, COPG2, PLD2, ADTRP, ZNF324B, ECM1, SMG5, MRPS23, FUT4, ZNF263, SHOX2, IL4R, TRMT10A, TYRO3, FAM50B, LYST, WRAP53, TMEM50B, ZMIZ2, ZNF28, GNPNAT1, BCKDK, SLC9A4, SEC63, VAC14, MRPL15, VSTM4, ST3GAL2, FAM184B, PRR4, MECP2, C1GALT1C1, ZKSCAN3, SF3B4, ITPKB, DTD2, ZRSR2, C19orf12, RRN3, CAPN1, ABHD15, PKDCC, MMP12, ANO3, MYL9, BRF1, PFN4, MUC4, PSKH1, WSB1, TBX3, MAPK8IP3, ZFYVE21, TMEM161A, RAB30, KICS2, NFKBID, DENND6A, AMY1C, SUGT1, HDGFL3, KIF7, MAP4K3, DAZAP1, NUB1, PPID, DBNL, SERBP1, HNRNPM, CDK10, MRPL28, SCRN3, MATN2, EMC6, GAB2, SELENON, SGF29, CIAO3, MRPL55, SYDE1, USP32, ZNF417, ITGB3BP, TUT4, VPS37D, CNTN3, SMARCC2, ZNF408, BBS10, EPHX4, GLRX, FOXK2, HUS1B, ALPP, CTF1, TMEM236, PAOX, SERTM1, ZNF225, USP37, ZNF664, QPCT, LSM2, POFUT3, CEP192, NONO, CCN5, IRAK1, ARHGEF17, TRAPPC10, ZSCAN32, ZFP3, DCAF16, DGUOK, TMEM214, NAB1, SIL1, NOP9, SSTR2, SH2D1A, KIT, ZNF248, CELF6, TRIM26, RPS4Y2, MAGOH, DMTF1, ZNF821, RSPO2, NPIPB15, ARID3B, PLXNC1, ACTR5, CD99, OLFM1, PHIP, GPATCH1, NSMCE3, SFSWAP, CCDC146, ADSS1, VPS26C, GAL3ST4, SUSD1, RBBP9, RALB, MKS1, RHPN1, TUFT1, ZZEF1, PRELID1, RABGAP1L, GMFG, METTL18, ZNF91, POLG2, TOR1A, ERMP1, SLC25A40, NDUFC2, ZNF334, TTC14, ING4, CENPQ, P2RX7, PITPNC1, NFRKB, TBC1D25, ARSD, COL24A1, ZFPM2, HEMK2, HCAR3, KANSL3, TMEM47, LCA5, BTD, UNC119, ZNF773, MT1X, ZCCHC10, TSPAN17, HOXC8, CUL1, C6orf136, SMIM15, EHD2, SLC27A5, BAG6, CSNK2A3, PBRM1, ATAT1, C19orf25, HOXB7, PIK3C3, ITPRID2, BLVRA, ISOC1, RBM26, CD70, STX4, ATP13A2, RELL2, TCEANC2, TP53INP1, C11orf65, TROAP, TPD52L2, PSMG3, EID2B, PIK3R4, CPS1, TAF4, RBM33, EXOG, PUDP, PIP5K1A, PIF1, CALHM2, TCAF1, TRIT1, VIPR1, MAST4, RAD50, BOLA2, ACIN1, PI15, NAB2, RPS4Y1, COX4I1, ASAP2, LRRFIP1, RWDD4, OSBPL2, FBXL12, FAT4, EPB41L4A, PEX16, KGD4, KCNMB3, INO80, CDIPT, GLT8D1, NACC2, ZNF775, ZNF136, APOBEC3F, VAV2, TMEM219, ISLR, ABCA2, STXBP4, CALN1, CREB3L2, ANKRD17, NIT1, CLEC11A, ZNF629, TANGO6, MTA2, GPATCH2, CARD11, WBP2, RAB24, FAM114A1, NINL, ZNF784, PSEN1, CTSH, FAP, NDUFA1, PRKAG1, CCDC97, HECTD3, MPHOSPH9, PTPRU, IRAK1BP1, PPP2R5A, LY6H, RPL13A, PKP4, PCDHGB6, ATOX1, TRAPPC6B, ACD, AASS, C3orf70, CXXC1, BHMT2, GALK2, CSRNP2, EFNB2, KLF2, GABPB2, WDR91, THRAP3, CAPN15, POLR1G, PLEKHJ1, TSEN54, SECISBP2, CENPV, PNN, ZNF337, DSCAM, FBXL15, RBM3, SLC16A5, PEX11G, NAPA, LOXL4, ZNF500, ADAMTS6, FBXO42, IL5RA, TSFM, MRPL22, RPS6KA4, FAM76B, NBPF11, GALNT2, ZMYM3, ASPSCR1, HMGN2, NUDT13, CCND2, MB21D2, H1-0, KIFC2, NDUFS7, USP21, AFMID, FLNA, NEIL1, C8orf48, TMED2, ZNF761, FAM3C, HNRNPH1, TEAD3, CD55, TGFBR2, LRRFIP2, PPP1R12C, ZMIZ1, THAP8, HNRNPH3, DCXR, CTNS, UBN2, SPPL2B, TIMM29, TMEM156, ATP5MC1, PLEKHA2, TERF2, SPRY1, PITPNB, UTRN, C5orf34, BAK1, SEZ6L2, CCNT1, UVRAG, C8orf34, FBXL7, IQGAP1, PDCD5, ANKRD54, PHB1, MASP1, SYNE2, DCLRE1A, CRYZ, MED30, SLC35A5, KRT80, SIRT2, TAFA4, GHDC, ING3, IRX1, NDUFAF3, ZNF470, POLM, UPRT, CBFB, IFTAP, TEF, GTPBP3, BCL10, ADCK1, PARP6, RRP8, RASA2, TNS1, QTRT2, SS18L1, ZNF33A, ZNF740, BBS12, USP42, SPATS2L, BANF1, PSMB10, SPOP, AMT, COQ6, GPATCH2L, TMEM216, SMIM20, ATF1, FCHSD2, BLOC1S5, IMPG2, KCNK3, PCDHGA5, TRAF7, CCDC88A, UBFD1, PA2G4, GTF3C2, PSMD5, RAB3IP, GOLT1B, TXNL4B, NDUFB7, ATP13A3, H1-10, ADPRHL1, YY1, CDH13, SETDB1, UBE2L6, PIK3R1, ATG13, ZNF680, SAP18, TMEM14A, CES4A, SQOR, CARD19, KIF5C, ZNF700, IFT54, DMC1, LIN7B, WDR81, FAM43A, PAFAH1B3, INSM1, MRPL19, LIMK1, MMAB, ROCK1, JADE3, DDX31, DYNLT2B, RENBP, POLR1A, SAP30, FES, EVI2A, HNRNPH2, ZNF469, AUH, SLC35D2, PCNX3, ABCA8, RPL31, ZCWPW1, ATP5MF, SMARCB1, SEPTIN10, PSME3, MED25, EPB41L3, JUN, MIGA2, SCO2, EHMT2, PAPOLG, FMNL2, TFAP2C, PIK3CD, FLVCR1, CDH2, FAM114A2, NCOA7, PAQR7, ZNF699, ATP13A1, EDEM1, RNF19B, CLHC1, SLC75A1, KCNIP3, SLC43A2, EEF1AKMT2, ZNF350, CRYBB2, TRIM23, PGGT1B, MAGT1, SMG8, STAT4, TBC1D9B, HSPA5, TPRA1, ATXN7L2, TP53INP2, FLVCR2, ZNF93, BCKDHA, ARHGDIG, CALML4, GPR3, UBE2G2, SLC35F5, POLR2L, TRA2A, FBXL17, CARD10, KIAA1549L, B3GALT2, TRMT2B, ARHGEF35, FARP2, GIT1, KIF6, SAMD9L, RPTOR, PRSS35, GNL1, ARLN, RCE1, DCTN4, CC2D1B, CKAP5, C2orf69, MGST3, BRF2, EPAS1, OPN3, CHKA, TM9SF4, DNASE1L1, KCNQ2, ATP6AP2, CCDC86, IMP4, GSTZ1, GOSR1, FGL1, NCDN, EHHADH, SLC29A1, HAT1, GON4L, ZFP1, EXOSC1, BCL2, RPL5, TEK, NDNF, ZRANB2, PASK, SP4, HPF1, TTC3, RBM18, TSR3, CMC1, NCOA6, CRELD1, SNX15, APAF1, EIF2B1, ADGRL2, RTN1, SETD9, TDRD3, C1orf54, SMPD4, SFRP2, CHKB, SCRN2, ZMAT3, ACP2, MAMLD1, PGBD2, CHCHD4, UBAP2, CSGALNACT2, MICOS10, RER1, PLEKHH3, ACTN4, JRKL, SEMA3C, APOBEC3G, YBEY, PTPRE, HMGN5, B3GALNT2, ZBTB43, SAMD8, CLIC1, ALDH4A1, TINAG, TSEN15, KLHL42, ZNF561, SLC6A15, ERAL1, SGCE, OSBPL8, INTS15, ABCD3, HSCB, TMEM238, RBFA, THUMPD2, CHURC1, TOP1, ST6GALNAC6, QSER1, LOXL1, SMN2, MBP, KXD1, TGDS, CYP11A1, DSCC1, LRWD1, PLAUR, STBD1, METRN, SELENOO, ELP3, SCIN, NUCLEOLIN, MED4, MITF, PLCD3, CNNM1, CCDC12, SQSTM1, MINDY1, ZMAT2, ARHGEF18, TMTC1, NR2C2, ATPAF2, RCAN2, DVL1, FAM111A, HSBP1L1, PTRH1, GPHRB, HCN4, ICAM3, FKBP2, MAP4K2, REC8, MAPK3, PM20D2, PIK3C2A, TWF1, RP9, LRP10, RPS19BP1, CRACR2B, PRRC2A, RAB5A, COL4A5, NIT2, TGFBRAP1, NARS2, TIMM17A, TAB1, RNF24, AHDC1, AIF1, RNF215, NUDT9, HIPK2, MOSPD3, MAPK13, TARDBP, MTURN, ZNF518B, WLS, FCGR3B, IGHMBP2, TRAPPC2L, EIF3C, ATG14, ATG2A, TNK2, PIGV, ZNF33B, TNS3, TSPAN31, NCK1, EPHA2, CLDND2, SLC6A8, ABR, MX2, MOB1B, SIT1, RALGPS2, ARMC7, CHAMP1, FPGS, SLC2A12, ROGDI, DKK3, PDCL3, DMD, MAP3K12, H4C12, RTP4, ATP5MK, YWHAE, NUMBL, HERC1, CAND1, CTRC, MARCHF5, MAP7D3, ADAP1, ERLIN1, AACS, EP400, BRCC3, IFRD1, BDKRB2, MAP3K5, COLQ, CTHRC1, WFS1, SLC25A39, ALKBH2, SCG5, ARL16, ZNF37A, MDFIC, RIC8B, DCAF15, DSTYK, MEIS2, ZER1, ADRB2, MRPL41, ETHE1, MAZ, IRX6, SELENOI, EDRF1, KRTCAP2, HDLBP, SLC33A2, BRIP1, VTA1, ITPK1, TAMM41, ZC2HC1C, C19orf53, BTG3, NLGN2, SLC46A3, NBPF1, C11orf58, RALGDS, NFKB2, STRAP, PRDM10, ZXDB, DNPH1, TTC7B, TOPBP1, RNF214, ZNF438, COA6, ZNF443, PHF13, PYGO2, BEGAIN, SMU1, PRR5-ARHGAP8, SULT1A2, TMEM151B, KCTD13, PILRB, GABBR2, RTN3, ZNF555, IDH2, TICAM1, ZNF260, PHOSPHO2, KPNA2, EWSR1, AARSD1, FAHD2A, PLXNA1, SLC39A3, ATXN3, COPRS, NBEA, HDAC8, INCA1, LIMS2, SRSF6, NUDCD2, BORCS6, CENPB, RUFY2, HOXB2, GCNA, FAM180A, FHIP2B, ARL4C, SLC38A7, STOM, EXOSC7, GTF2A2, IFI27L2, GOLGB1, ZNF682, NUDT16, C10orf88, JAG2, SDHC, TPM4, NAA15, VEGFA, URM1, VWA5A, DDX49, ZNF567, MCMBP, PGBD3, TCF4, USP5, PAN2, PKN1, NRM, SIX4, MRPL32, CTU1, SLC5A6, SAMM50, PTGIR, ZNF746, LAMA5, SNX12, ETS2, KDM5D, ZKSCAN7, SLC25A5, ARNT2, BMP2K, RNF185, LITAF, ANKS1A, SARS2, EXOSC5, TSC22D1, CHFR, RSF1, PFKFB4, PIEZO1, SRD5A1, TRIM4, CALCOCO1, ARK2N, MKKS, CDC37, PROSER1, EEIG2, DUSP19, PGAM5, TMEM80, YTHDC2, SPOUT1, PPP3R1, FOXP1, PPRC1, MCM8, CYP4V2, MCC, ATXN1L, RREB1, PLIN5, ZNF514, ZNF154, IKZF3, ZNF343, SLC67A1, TPRG1L, ARHGAP23, SUPT4H1, ANK2, GCNT1, PHTF1, EIF1AY, UBALD1, RASAL3, TRIM41, ABCB6, MCEE, UBXN8, RAB40C, C21orf91, NUP37, SLC12A9, PPP1R14D, MIMS1, MRPL16, ZNF765, CCT5, NTRK1, TNFAIP6, CEP112, OR52N2, NTF3, CAPN7, WFDC3, ULK2, HMGCL, HLA-DRA, FUT8, AFG3L2, PRSS23, ERGIC1, RCCD1, AEBP1, ENOX2, HYAL3, MARK2, MIEN1, TFPT, EIF3CL, IAH1, S100A16, ATG2B, GFOD2, GTF3C1, ZBTB8A, SYNRG, ANGEL1, DDX5, SLC18B1, C19orf44, KMT2A, ZNF436, SLC2A14, HMG20B, HSBP1, UNC45A, DGCR8, SF3A3, TMED9, ZFTRAF1, TP53I13, HOXC4, QSOX1, VPS36, KLHL8, TGIF2, NOP14, FAAP100, ISCA2, SLC39A9, RPL8, ZAP70, LRRC47, GTF3C6, MRPL40, SFPQ, ZNF462, SLC36A4, FYCO1, MTHFD2L, SLC44A3, BTBD7, C1QTNF1, DPYD, ROM1, ELMO2, ANO7, UBQLN3, FOXF2, STAMBP, PIR, SLC2A5, THAP6, EPHX1, E2F4, ESPL1, LACC1, MPDZ, EIF2B5, NR2F2, ZNF83, ZNF787, SSU72, ASIC1, CCDC92, KRTAP10-11, FKBP4, ARNT, PDRG1, PLXND1, BTBD1, SPRYD3, KDM4C, CLN8, PSMD8, AP2A1, CNOT4, PLEKHF2, TSLIG1, MRPL52, COTL1, FKBP5, RAB11B, FOXL2NB, FAM86B2, MSRB2, METTL25B, MYOM2, RFX5, PLEKHA7, CEP85, MEIS1, ARMC5, SLC4A2, L3MBTL2, TCP11L1, PPIA, DCAF12, CNTNAP1, MID1IP1, NMRK1, TFG, BZW1, RCHY1, GRIN3B, BBX, GTF2B, RPL23, CCS, TRAPPC3, STARD3, NFKB1, MIF4GD, GALNT11, HOMER2, CD9, ZNF318, RPS24, PTGR2, DNPEP, EXO5, MYLIP, NCALD, SLC22A15, TMEM131, SMARCD2, LRCH2, PPP1R18, SEMA6C, EXOC6, PNMA1, WWP2, METTL25, FBXL20, RPP21, POSTN, PRELID3B, SNW1, ILKAP, SHOC2, NFIX, REEP4, ZNF580, PNMA6A, ZNF502, CBX4, ENTPD7, FBN2, SGCA, HSPG2, FAM168B, IDI1, CREBZF, ZNF419, TBX18, PIP4P2, HLA-DMA, PRKCE, CREBL2, CSAD, PIGF, TEX30, PGF, RPS6KL1, DHRS4, EIF5, PHLDB3, PNMA8A, NR1D2, ELP4, RUNX1, DLG5, MYO6, HDIP1, IL18, OLFML2A, CAPS, MRPS31, CNOT3, ADRA2A, CCR6, LAMP3, KIF21A, KCNMA1, SSNA1, CHML, ZNF517, HSD17B14, TMEM144, WDR90, EFEMP1, NBEAL2, ZFPM1, HLA-G, RGL1, TARS2, CCDC167, ITPRIP, TRAPPC4, NDUFA8, POLR2A, RRP1B, RCBTB1, SCML2, CORO7, HOXD4, ZNF543, FAM3A, ZNRD2, UBIAD1, SULT6B1, RPUSD2, ATP6V0C, LDAF1, ARHGDIA, TXNIP, FAM110B, FAM241A, TBC1D10B, ZNF579, PKN2, RIDA, WDCP, TRAPPC9, MOB1A, RNF126, NENF, TRIM11, ZNF446, TMEM160, SAFB2, TRPC4, MRPL53, NDRG1, AGAP1, ASAP3, HDAC9, KCTD10, NME5, H3-3B, LMBRD1, C3orf62, ADAM33, ZNF766, PEF1, CYP27A1, DPYSL3, MRPS7, FRAS1, RPS6KA2, SELENOK, ADAT1, BBS9, APPL1, IGF1R, NADK, PLAA, LRRC41, MTARC2, MRPL27, SMOX, NRAS, NFATC2IP, NICOL1, CHM, C4orf46, EMC10, GPX1, CDKN2A, BORA, LMNA, NR3C1, ROCK2, DYNC1LI2, SYPL2, SBNO1, CPAP, NOPCHAP1, KCTD17, WDR89, HDHD5, ZNF45, HOXB5, NRXN2, POLR2H, CSHL1, GEMIN5, EVI2B, PRP4K, EGFLAM, PI4K2B, CAND2, NIPAL2, SAP30L, WDFY3, GULP1, TMEM256, BAX, POT1, NDUFA10, UTP25, TOR3A, CDC73, MOB3A, PSMA3, THEM4, MIS12, PCED1A, PLXDC2, SMARCA5, HIRIP3, PPP6R3, VRK3, H2AX, SGTB, BUD23, FADS3, ST3GAL5, SLC25A20, DGKQ, ANP32A, ZNF14, MYL12A, OAZ3, DDX54, UBR4, DYRK1A, DCAF1, NFKBIZ, KHDRBS1, DIS3, TPP1, ADGRA3, GABARAP, UBXN11, ULK3, XPO5, TGFB1I1, TGS1, TLR4, NAA60, SNAPIN, IKZF4, RIGI, NRK, VPS16, CNTRL, SLC26A2, COLGALT1, ACTRT1, TMEM107, MPV17L2, BCL9L, LAPTM4A, ERCC6, SAYSD1, GNRH1, DDX28, ABCA1, YAF2, PCBP4, FOXK1, KDM3B, MAP3K6, ASAH2B, GSDMA, SPPL3, GFM2, TPRN, SNRNP40, S1PR3, FIBP, TTC31, HYCC1, BRPF3, LRTOMT, KPNA5, AUP1, EIF1AX, PALM2AKAP2, WDR83, IGF2R, ROR1, CROCC, PNISR

Column: oncotarget-04-128-s001.xlsx-Supplementary_Table_2-Gene
Caption: summary of genes differentially expressed in SF cultures from FM patients is presented in **Supplementary Table 1**
Genes (383): ZNF334, CDKN3, FBLN5, ENDOD1, FUCA1, ENPP1, HOXB5, PDPN, PGM2L1, NREP, ARSK, NEK2, SIAH3, ZFPM2, ISOC1, ANGPTL2, TBC1D5, DUSP1, GOLGB1, TUT7, SPIN2B, CALHM6, SPAG5, MAP3K7CL, UTP20, C21orf58, ARHGAP29, SACK1H, FRS3, CCNF, ANKRD46, CRIM1, SLC15A3, PAQR4, PIM1, MOCOS, CENPA, PLBD1, BIRC5, KLHL17, CYP26B1, EXO1, BUB1, ZNF691, CD1C, FUBP1, OSBPL7, VRK1, SGO2, RREB1, CFAP69, BARD1, IGF2BP3, OIP5, NFIB, JPH2, RBPJ, TRIM38, RAB30, COLEC12, NDRG1, CLEC3B, CDCA3, SLC68A1, CPZ, FZD10, DEPDC7, MILR1, SFRP1, MMP3, PEX26, GALNT16, NPTX1, KIT, LRCH2, PITPNC1, CCDC134, ENPP5, TMEM54, TRIM51, DDX49, VWCE, SCFD2, PKP4, CENPN, TINAG, SLC47A1, CDC42EP2, HSPB7, KIF14, NR3C1, ZNF667, DLGAP5, CCNB2, CRIP1, TOR4A, ZNF517, TBC1D22A, PKD1L2, AFP, PERP, NUAK2, CEP290, COMP, IL5RA, TGFBR3, PAQR5, KRT7, DUSP2, TNFSF12-TNFSF13, CCN5, MAP7, HVCN1, ZKSCAN7, RASSF4, PCDH10, EPHX2, STARD10, ANKRD6, HMMR, RACGAP1, COL7A1, ASF1B, NOVA1, PLXNC1, CDC20, ADAM19, KIF23, INSYN1, CNOT12, ITGB3, CCNB1, FKBP8, SMOX, MCM5, CFB, CSMD1, LRRC75B, PIMREG, CACNA1C, PORCN, CDCA8, ARSJ, SLC35F2, PHGDH, HENMT1, C11orf58, PLK4, INKA1, MXI1, PTMA, ZNF775, SATB1, RASAL3, SELENOP, CDK11A, ATF3, AMPH, DEPDC1, BAK1, NRM, ADRA1B, SKA3, RAB27A, GTSE1, P3H2, FAM110B, SMIM15, VAT1L, NPR3, KCNJ8, HSD17B8, ECE2, PDE4B, NDP, ST3GAL5, APOD, PDE5A, RGS2, CASD1, TFAP2A, PLEKHA7, SCG2, GDF5, TXNIP, PMS2, CLEC11A, FLT3LG, GAL3ST4, RAD51AP1, GBP2, SLC2A9, IQSEC2, PFKFB4, SLX1B, LYL1, MME, ACTRT1, SEMA3B, F8, TMEM217, SLC30A3, LYPD1, ACACB, HCFC1R1, SEL1L3, ATP13A3, COL5A1, GULP1, PTGER2, SMAGP, BRIX1, KCNK1, TM4SF1, SLC45A1, TMTC1, PTPRU, HCN4, SPDL1, SLX4IP, ARHGEF5, ANO3, HTRA4, TRMT2B, B3GNT9, ABCC9, ITGB3BP, MLPH, ADAMTS5, C1orf56, BORA, GAS2L3, GLI2, ALKBH4, LGR4, TBC1D3C, PLAC9, CREBRF, PRADC1, ZNF215, VEGFA, NFATC4, GBGT1, VHL, IL12A, PRRX1, ZNF395, CLDN23, ADIRF, LILRB5, PHLDA2, KIF2C, PCDHA1, RBM48, PTPN13, DAPK1, SERPINB7, VWA5A, VPS53, VGLL3, PRSS12, KCNN4, SOCS2, SERPING1, KIAA1549L, SEMA3C, NMB, CPT1C, RIPK3, ALDH2, GAS2L1, ANKMY1, UBQLN3, SCP2, POLR1A, WDR73, GNG2, CKAP2L, GRB10, AURKA, LRRC15, ZBTB11, ITPKB, CEP170, PRDM1, CEP57, TAFA2, ZNF649, RUNDC3B, NUF2, CHRNB1, ATXN1L, IRX5, COL15A1, HOGA1, GALNT10, EPHA2, IL17D, ROBO1, DDIAS, STEAP2, PRMT7, TMPRSS15, WDR81, P2RY11, NIT1, RHOJ, HYCC2, HLA-DMA, NDC80, AVPI1, C4orf36, AFF1, STON1, ADCY4, UBE2T, SULT1A4, MPND, PCDHB2, IPPK, CNFN, PLEKHA5, FSIP1, PRKX, BHLHE41, POLR3D, SKA1, MAMDC2, NFKBIZ, CARD10, CKS1B, TXNL4B, ERBIN, SAP30, KIF11, FCGR2A, SEL1L, PLK1, NUDT1, ATG16L2, BTG1, DNAAF11, KREMEN1, MASP1, PHF21B, RGS4, CCDC121, MMD, MCM10, LMO2, CILP, GATC, ZDHHC2, MMP12, POC1A, QPRT, MARK2, IFI27, ZNF717, PAPPA, GFRA2, STC2, TTK, OSR2, RNASEH2A, STS, PENK, ADAMTSL5, MISO1, IGFBP5, ADSS1, CKB, CLDN15, PPIL2, CENPV, ABCA2, IFT57, KCNQ2, FABP3, FAM156B, SPATA24, SACK1D, GTF2I
